Paper: PMC7436882
Source: Rummagene, which extracts columns of genes from supplementary tables. Genes are given as human symbols even where the study used another organism, and not in the table's order.

Column: mmc5-sup5-tables1.docx-0-Marker
Genes (15): CD4, CD27, IL7R, CCR4, NCAM1, B3GAT1, CCR7, CXCR3, CD8A, CXCR5, TFRC, CEACAM8, PTPRC, CCR6, CD19
